Source: Rummagene, which extracts columns of genes from supplementary tables. Genes are given as human symbols even where the study used another organism, and not in the table's order.

Genes (26): ARPC2 SF1 CAPRIN1 LTV1 MYO6 TP53 RPL28 ACTR3 RBM12B ARPC3 H2AZ2 MYO1B LIMA1 THOC3 SLC25A3 BPIFA1 MYO1C G3BP2 HSPH1 CAPZA2 ARPC1B RPS10 ACTR2 CBX5 RAVER1 HNRNPH3
Column: viruses-12-01192.nxml--Gene_Code_and_Categories
Caption: mitochondrial proteins, and a number of other cellular proteins listed in Table 4 and **Table 5**  Common host protein that interact with JCV LT-Ag and JCV Sm t-AgActin-myosin networkACTR3MYO6SF1CTTN; EMS1MYO1BARPC2MYO1CARPC3CAPZA2ARPC1BACTR2Ribosomal/RNA binding proteinsRPL28RAVER1RBM12BHNRNPH3RPS10OthersTHOC3BPIFA1SLC25A3G3BP2HSPH1TP53LIMA1LTV1CAPRIN1CBX5H2AFV

Paper: PMC7594058
